Gene lists read by software from the paper's tables and supplementary files (Rummagene). Names were converted to human gene symbols, whatever the organism studied; row order is not kept.

Genes (81): NBN TWIST1 ALAS1 CCL27 RASSF1 NOTCH4 RDX NDUFA2 ATM CEBPA SOCS1 BCL2L11 AKT1 MCL1 LIN28A MT4 NANOS2 MAP2K1 STAT1 ZAP70 CDX2 GYPA CD8A ALDH1A3 KRAS DNAH8 TP53 WT1 MYC DGCR8 GPI TSPO DICER1 CDKN1B ZFPM1 TARBP2 BAALC CTTNBP2 TCL1A SMAD4 TGFB1 TIMP3 FLT3 CDKN1A NLK MARK2 MECP2 LYN PML BCL2 ZNRD2 TNK2 RGS4 NPM1 AFP GATA6 CD9 ERG IL2 TFRC HOXA11 FASTK TGFBR1 NCAM1 CD36 DROSHA EPOR IL6 PTEN RC3H1 TLR4 MRGPRX3 CD4 GATA1 ERBB2 BCR DMPK PDK4 NOTCH2 MAS1 MMP9
Column: pone.0114800.s001.xlsx-Major_Gene_Targets-Important_Gene_Targets_of_miR-181c_and_miR-130b
Caption: **S1 Table**  Clinical profile of RB tumors with fold change values of EpCAM, miR-181c and miR-130b. Table showing clinico-pathological information of retinoblastoma tumors and fold change values obtained by qRT-PCR for EpCAM, miR-130b and miR-181c.(XLSX)  Click here for additional data file

Genes (44): IGF1R ZIC1 TBP PPP1CA HIF1A BCL2L11 HPRT1 BRAF IRAK1 KLK3 IL1B MTOR KRT12 DICER1 CDH17 RET WNT5A CDKN1A CBFB ATXN1 CCND2 BCR RUNX2 FGF2 CXCR4 CAMTA1 BMPER CD44 EWSR1 RUNX3 CXCL12 RIT2 PSAT1 NFE2 MECP2 TGFB1 SREBF1 TP53INP1 E2F3 TCEAL1 ITGB1 PROM1 MET FOS
Column: pone.0114800.s001.xlsx-Major_Gene_Targets-Unnamed_2

Paper: PMC4264963
